Paper: PMC4095800
Source: Rummagene, which extracts columns of genes from supplementary tables. Genes are given as human symbols even where the study used another organism, and not in the table's order.

Column: v1.xml-Table_2-Gene3
Genes (10): CYFIP1 OCA2 SNRPN GABRA5 TUBGCP5 GABRB3 NPAP1 GABRG3 UBE3A ATP10A
